Source: Rummagene, which extracts columns of genes from supplementary tables. Genes are given as human symbols even where the study used another organism, and not in the table's order.

Genes (34): AGRP, AGT, ASIP, AVP, CCK, EDN2, EDN3, F2, GAL, GHRL, GNRH1, GNRH2, GRP, INSL4, INSL5, INSL6, KISS1, MLN, NMS, NPFF, NPS, NPY, NTS, OXT, PDYN, PMCH, PNOC, POMC, PPY, PROK1, PROK2, RARRES2, TAC3, TRH
Column: pone.0083009.s005.xls-new_SNP_IN_MAT_GPR_A_LIG_tsv-Genes
Caption: in the Human Plasma Membrane receptome Database (HPMR; http://receptome.stanford.edu/HPMR/) [25], [26]. As shown in **Table S1**  SNPs causing non-synonymous substitution in the mature regions of all type A (Table S1A) and type B (Table S1B) polypeptide ligands found in the Human Plasma Membrane receptome Database.(XLS)  Click here for additional data file

Genes (12): ADCYAP1, ADM, CALCA, CALCB, GHRH, GIP, PTH, PTH2, PTHLH, UCN2, UCN3, UTS2
Column: pone.0083009.s005.xls-new_SNP_IN_MAT_GPR_B_LIG_tsv-Genes

Paper: PMC3873911
